Source: Rummagene, which extracts columns of genes from supplementary tables. Genes are given as human symbols even where the study used another organism, and not in the table's order.

Genes (13): GRB2 NFKB1 PTPN11 JAK2 HSP90AA1 STAT1 RPS27A MAPK1 STAT3 RHOA UBA52 AKT1 RAC1
Column: microorganisms-12-01288.nxml-Table_4-Proteins

Paper: PMC11278641
